Paper: PMC12845360
Source: Rummagene, which extracts columns of genes from supplementary tables. Genes are given as human symbols even where the study used another organism, and not in the table's order.

Column: pharmaceutics-18-00109.nxml-Table_1-Sample_ID; pharmaceutics-18-00109.nxml-Table_3-Unnamed_0
Genes (9): ATP5PF, F10, F11, F2, F3, F5, F7, F8, F9
